Paper: PMC9754196
Gene lists read by software from the paper's tables and supplementary files (Rummagene). Names were converted to human gene symbols, whatever the organism studied; row order is not kept.

Column: pone.0278392.s001.docx-0-Gene
Caption: genes reached the nominal significance level (P<0.05). The top 60 genes are shown in **S1 Table**  Top 60 genes associated with grip strength-depression from gene-based analysis.(DOCX)  Click here for additional data file
Genes (51): ZGPAT, IRGC, TPP1, NARS1, TRIM43, OGN, FNBP1, KMO, COMMD10, ZCCHC17, TFCP2L1, TIMM8A, SSTR4, SERINC2, OMD, ME1, OR6K6, NOL8, WBP1L, BANP, MGAT5, DOP1A, TOX4, RRP8, CIMIP2C, CNIH3, MED23, OR6N1, GTF2H2C, CDH8, SLITRK2, ARFRP1, OR51I1, LDB1, DGKE, GTF2H2C_2, TNFRSF6B, TAF1B, SACS, RTEL1, UCKL1, WDR81, CENPP, KCNN4, PGM3, C1QTNF4, TNRC18, MOG, BORCS7, CYP17A1, TECPR2
